Gene lists read by software from the paper's tables and supplementary files (Rummagene). Names were converted to human gene symbols, whatever the organism studied; row order is not kept.

Genes (25): POLR1B, KRR1, BOP1, NOP2, MRTO4, GNL3L, MRPL4, FTSJ3, GRWD1, RPF2, MRPL3, RPL7L1, TYMS, PES1, GNL3, DDX56, NIFK, POLR1A, GTPBP4, CDK1, AURKB, DDX21, MRPS7, BRIX1, WDR12
Column: 12885_2025_Article_13952.nxml-Table_1-Symbol

Genes (113): UGT1A9, CYP1A2, ALDH2, UGT2B15, ADH6, PKM, ALDH4A1, ACMSD, SLC27A5, AOX1, HAGH, DHTKD1, ACSM2A, ALDH8A1, GLDC, AFMID, ABAT, PCCA, ME3, ASL, CYP1A1, HAO2, ACADS, PRODH2, AGMAT, UGT1A1, ATP1B3, ARG1, ADH1B, ACACB, GLYCTK, GATM, SLC10A1, ACY1, ADH1A, UGT2B10, GPT, UGT1A4, KMO, PCCB, CKMT2, ACSM3, CAD, CAT, AADAT, PYCR2, CFTR, HMGCL, DAO, ACSM2B, FXYD2, ADH4, ACSS1, CPS1, SHMT1, BDH1, HAAO, CYP2C9, GPT2, ADH1C, ECHS1, HADH, SLC22A7, ASRGL1, AGXT, GOT2, MMUT, ABCC4, GLUD1, SLCO1B1, PC, ACYP2, AOC1, PCK2, UGT2B7, ALDH5A1, ACAT1, HMGCS2, GCDH, ABCB11, CYP2C8, NAGS, OTC, HAO1, SLCO1B3, KYAT1, ASS1, HOGA1, UGT2B4, ME2, UGT1A3, MCEE, LDHD, CYP2J2, AMT, CYP3A4, GLS2, ACSM5, CA2, NIT2, ALDH7A1, GRHPR, SULT2A1, ALDH9A1, EHHADH, PCK1, SLC4A2, CYP2E1, EPHX1, ALDH3A2, P4HA2, AACS, ACAT2
Column: 12885_2025_13952_MOESM1_ESM.docx-0-Symbol

Paper: PMC11956240
